Gene lists read by software from the paper's tables and supplementary files (Rummagene). Names were converted to human gene symbols, whatever the organism studied; row order is not kept.

Genes (15): IL15 VEGFA C5 IL7 CXCL10 IL13 IL4 IL5 IL2 CCL5 IL9 IL10 IL6 IL17A CCL2
Column: v1.xml-Table_2-Unnamed_0; v1.xml-Table_3-Unnamed_0; v1.xml-Table_4-Protein

Paper: PMC3253958
